Gene lists read by software from the paper's tables and supplementary files (Rummagene). Names were converted to human gene symbols, whatever the organism studied; row order is not kept.

Genes (8): ACTB ALPL CD177 GAPDH S100A8 S100A9 SLC25A37 STXBP2
Column: fimmu-15-1377817.nxml-Table_1-Primer; fimmu-15-1377817.nxml-Table_3-Feature

Paper: PMC11167131
